Gene lists read by software from the paper's tables and supplementary files (Rummagene). Names were converted to human gene symbols, whatever the organism studied; row order is not kept.

Genes (5): ERBB4, FUS, MAPT, SOD1, VCP
Column: 401_2018_1939_MOESM1_ESM.xlsx-Supp_Table_2_FTLD_spectrum-Gene
Caption: Supplementary material 1 Supplementary Table 1. Germline and post-zygotic de novo mutations in known genes of AD, Supplementary Table 2. Germline and post-zygotic de novo mutations in known genes of the FTLD–ALS spectrum, Supplementary Table 3. Germline and post-zygotic de novo mutations in known genes of Prion disorders, Supplementary Table 4. Germline and post-zygotic de novo mutations in known genes of alpha-synucleinopathies (XLSX 18 kb)

Paper: PMC6513904
